Paper: PMC8821599
Source: Rummagene, which extracts columns of genes from supplementary tables. Genes are given as human symbols even where the study used another organism, and not in the table's order.

Column: 41392_2021_Article_868.nxml--Target
Caption: clinic to assess their effects for different purposes, including cancer treatment; for example, anti-EGFR VHH,36,2**7**  The clinical-stage antibody fragments and their derivatives for cancer treatmentCA6PLVAPVEGF5T4CD3EDBCD28/HMV-MAAEGFRwt and EGFRvIIIPD-L1/4–1BB/HSAEpCAMPSCA6B11CEABCMACD19/CD20CXCR4MSLNHER2MMRNCT03331601DR5
Genes (11): CA6 CXCR4 ERBB2 MRC1 MSLN PLVAP PSCA TNFRSF10B TNFRSF17 VAMP8 VEGFA
